Source: Rummagene, which extracts columns of genes from supplementary tables. Genes are given as human symbols even where the study used another organism, and not in the table's order.

Genes (451): A1BG, A2M, ABCB1, ABCB4, ABHD14B, ACAT1, ACE, ACE2, ACO1, ACO2, ACP2, ACTA1, ACTA2, ACTB, ACTC1, ACTG1, ACTG2, ACTN1, ACTN2, ACTN4, ACTR2, ACTR3, ACY1, ADH5, AGRN, AGT, AHCY, AHNAK, AKR1A1, AKR1B1, AKR1C1, AKR1C3, AKR7A2, AKR7A3, ALDH1A1, ALDH1L1, ALDH9A1, ALDOA, ALDOB, AMBP, AMY1A, AMY1B, AMY1C, AMY2A, AMY2B, ANGPTL2, ANPEP, ANXA1, ANXA2, ANXA3, ANXA4, ANXA6, AOC1, APOA1, APOA4, APOC3, APOD, APOE, AQP1, AQP2, ARF1, ARF3, ARF4, ARF6, ARHGDIA, ARPC2, ARSA, ARSF, ASS1, ATP1A1, ATP1B1, ATP5F1A, ATP5F1B, ATP6AP2, ATP6V1A, ATRN, B2M, B4GALT1, BCAM, BDH2, BGN, BHMT, BHMT2, BLVRB, BROX, BTD, C1RL, C3, C4A, C4B, C4B_2, C9, CA2, CAPG, CAPN7, CAPZB, CCT2, CCT3, CD44, CEL, CETP, CFB, CFD, CFI, CHMP1B, CHMP4B, CHMP5, CKB, CLEC3B, CLTC, CLU, CMBL, CNDP2, CNP, COL15A1, COL18A1, COL6A1, COL6A3, COX7A2, CP, CPM, CPN2, CPNE3, CPQ, CPVL, CRNN, CRYAB, CRYL1, CSPG4, CST3, CSTB, CTSA, CTSC, CTSH, CUBN, CXCL12, DCXR, DDAH2, DDC, DNASE1, DPEP1, DPP4, DPP7, DSTN, DYNC1H1, EEF2, EFEMP1, EGF, EHD1, EHD3, EHD4, EIF4A1, EIF4A2, ENO1, ENPEP, EPS8, EPS8L2, EVPL, EZR, FAM151A, FBP1, FBP2, FGA, FGB, FGG, FGL2, FTCD, FUCA1, GAA, GANAB, GAPDH, GAS6, GATM, GDI2, GGT1, GLB1, GLUD1, GLUD2, GNA13, GNAI2, GNAI3, GNAS, GNB1, GNB2, GNB4, GNG12, GOT1, GOT2, GPD1, GPRC5A, GPRC5B, GPRC5C, GPX3, GRHPR, GSN, GSTA1, GSTA2, GSTA3, GSTM3, GSTP1, H2BC11, H2BC12, H2BC13, H2BC14, H2BC15, H2BC17, H2BC18, H2BC21, H2BC3, H2BC5, H2BC9, H4C1, H4C11, H4C12, H4C13, H4C14, H4C15, H4C16, H4C2, H4C3, H4C4, H4C5, H4C6, H4C8, H4C9, HADHA, HADHB, HEXB, HLA-A, HPGD, HPX, HSP90AA1, HSP90AB1, HSP90B1, HSPA1A, HSPA1B, HSPA1L, HSPA2, HSPA5, HSPA6, HSPA8, HSPB1, HSPD1, HSPG2, HYAL1, IDH1, IDH2, IGFALS, IGLL5, ISLR, IST1, ITM2B, JUP, KHK, KNG1, KRT12, KRT13, KRT14, KRT15, KRT16, KRT17, KRT19, KRT3, KRT4, KRT5, KRT6A, KRT6B, KRT6C, KRT7, KRT71, KRT75, KRT76, KRT78, KRT79, KRT8, LAMP1, LDHA, LDHB, LGALS3, LGALS3BP, LMAN2, LOC102724197, LRG1, LRP2, LTA4H, LTF, MAN1A1, MAN2A1, MASP2, MDH1, MEGF8, MGAM, MME, MPO, MPST, MSN, MUC1, MVP, MXRA8, MYH10, MYH9, NAGLU, NID1, NPEPPS, NPHS2, NUTF2, OLFM4, PBLD, PCK1, PCK2, PDCD6, PDCD6IP, PDIA3, PDZK1, PEPD, PFKL, PFN1, PGAM1, PGD, PGK1, PGLS, PGLYRP1, PGLYRP2, PGM1, PIGR, PKM, PLAU, PLG, PLS3, PNP, PODXL, POTEE, POTEF, POTEI, POTEJ, PPIB, PPIC, PPL, PRCP, PRDX1, PRDX5, PRDX6, PROM1, PROZ, PRSS8, PTGDS, QPCT, QSOX1, RAB11A, RAB11B, RAB15, RAB2A, RAB35, RAB7A, RALB, RBP4, RDX, RHCG, RNH1, ROBO4, RPS27A, RPS3, RRAS2, RTN4RL2, S100A16, S100A8, S100A9, SAMM50, SCARB2, SDCBP, SECTM1, SERPINA1, SERPINA3, SERPINA4, SERPINA5, SERPINA6, SERPINA7, SERPINB1, SERPINB3, SERPINC1, SERPIND1, SERPINF1, SERPING1, SFN, SGSH, SHMT1, SLC12A1, SLC12A3, SLC25A3, SLC25A4, SLC25A5, SLC25A6, SLC2A5, SLC3A1, SLC3A2, SLC44A2, SLC5A12, SMIM24, SOD3, SORD, SPRR3, SUSD2, SYPL1, THBS1, THY1, TKFC, TKT, TPI1, TPP1, TSG101, TTR, TUBA1A, TUBA1B, TUBA1C, TUBA3C, TUBA3D, TUBA3E, TUBA8, TUBB, TUBB2A, TUBB2B, TUBB3, TUBB4A, TUBB4B, TUBB6, TUBB8, TUFM, UBA1, UBA52, UBB, UBC, UGP2, UMOD, VASN, VAT1, VCP, VDAC1, VDAC2, VDAC3, VMO1, VPS4A, VPS4B, VTA1, VTN, WDR1, XPNPEP2, YWHAG, YWHAH, YWHAQ, YWHAZ, ZG16B
Column: mmc2.xlsx-All_Datasets-urine

Genes (353): ACADM, ACAT1, ACO1, ACO2, ACOT7, ACTG1, ACTN1, ACTN2, ACTN4, ACTR2, ADK, AGFG1, AHCY, AHNAK, AIMP1, AKR1B1, ALDH1A1, ALDH2, ALDOA, ALDOC, ANK3, ANXA2, ANXA3, ANXA5, ANXA6, AP1G1, AP2A1, AP2A2, AP2B1, AP2M1, AP3D1, APBB1, APEX1, ARF3, ARF4, ARF6, ARHGDIA, ARPC2, ARPC3, ARPC4, ASAH1, ATAD1, ATL1, ATOX1, ATP1A1, ATP5F1A, ATP5F1B, ATP6V1A, BAG3, BDH2, BIN1, BPHL, BPNT1, BRAF, BSN, C3, CA2, CALU, CAND1, CAP2, CAPG, CAPZB, CBR1, CBR3, CCT2, CD47, CD9, CDC37, CDC42, CHMP3, CHMP4B, CHMP5, CISD1, CKAP4, CLIC4, CLTC, CLU, CMBL, CNDP2, COMT, COPA, COPG1, COTL1, CPLX1, CPLX2, CPNE3, CPT1A, CPT2, CRIP2, CRYAB, CRYL1, CSDE1, CSE1L, CSRP1, CUL2, CUL3, DBNL, DCTN2, DCTN3, DCXR, DDAH1, DGKB, DPP3, DPP6, DYNC1H1, ECI1, EEA1, EEF2, EFHD2, EHD1, EHD3, EIF3A, EIF3C, EIF3F, EIF3I, EIF3L, EIF4A2, ELMO1, ENO1, ENSA, EPHA4, EPPK1, ERC2, ERP29, ESYT2, ETFA, ETFB, ETHE1, EXOC3, FKBP3, FKBP4, FKBP8, FLOT2, FMNL2, FYN, G3BP2, GAPDH, GCDH, GDI2, GFAP, GLRX3, GMFB, GNA13, GNAS, GNB1, GOT1, GPM6A, GPX1, GRIA1, GRIA2, GRIA3, GRIN1, GRM3, GSN, GSTP1, H4C1, HADHB, HDGF, HINT1, HINT3, HIP1R, HMGB2, HSDL2, HSP90AA1, HSP90AB1, HSP90B1, HSPA1B, HSPA2, HSPA5, HSPA8, HSPB1, HSPD1, HYOU1, IDH1, IDH2, ILF2, IMPA1, ISCA1, ITSN1, IVD, KIF2A, LAMP1, LDHA, LDHB, LGALS3, LGI1, LMAN2, LMNB2, LTA4H, LZIC, MAP1A, MDH1, MECR, MGLL, MGST3, MINK1, MLEC, MSN, MTOR, MVP, MYH10, MYH9, MYL6, MYO1D, NCEH1, NDRG2, NF1, NIT1, NIT2, NPEPPS, NUDC, NUMBL, NUTF2, OLA1, OSTF1, OTUB1, PACS1, PAK2, PALM, PCCA, PCLO, PDCD5, PDCD6, PDCD6IP, PDIA4, PDIA6, PDK2, PDPK1, PDXK, PEBP1, PEF1, PEPD, PFKL, PFN1, PGAM5, PGD, PGK1, PGM1, PGM2, PHB2, PICK1, PIN1, PKM, PLCD1, PLS3, PNP, PPIB, PPME1, PRDX1, PRDX2, PRDX3, PRDX5, PRDX6, PRKRA, PROZ, PRPS1, PSIP1, PSMD2, PSMD3, PSMD8, RAB11B, RAB12, RAB14, RAB18, RAB2A, RAB35, RAB3A, RAB6A, RAB6B, RAB7A, RALY, RAN, RAP2A, RBBP4, RBMX, RCN2, RDX, REEP5, RHOG, RNH1, RPN1, RPS3, RTCB, RTN1, RTN4, SAMM50, SART3, SBDS, SCG2, SCN2A, SCN2B, SDHA, SDHB, SEPTIN8, SERPINA1, SFPQ, SFXN1, SGTA, SLC25A3, SLC25A4, SLC25A5, SLC25A6, SMAP1, SNX4, SNX5, SNX9, SORD, SRPK2, STK24, STX4, STX7, SYN2, SYT1, SYT7, TBCD, TECR, TFAM, THY1, TKT, TMX3, TNPO2, TPM3, TPM4, TPP1, TPP2, TRAP1, TSNAX, TUBA1B, TUBB, TUBB4B, TUFM, TWF1, TXNL1, UBA5, UBA6, UGP2, USO1, VAPB, VAT1, VDAC1, VDAC2, VDAC3, VPS35, VPS4A, WASL, WDR7, XPO1, XPO7, XRCC6, YKT6, YWHAG, YWHAH, YWHAZ
Column: mmc2.xlsx-3_Datasets_Shared-Shared_3_Datasets

Genes (275): ACAT1, ACOT7, ACSS1, ACTN1, ACTN4, ADK, ADSS2, ALDOC, ANKS1B, ANXA5, AP2A1, AP2B1, AP2M1, AP3D1, APBB1, ATAD1, ATP2B1, ATP2B2, ATP2B4, ATP5F1A, ATP5PO, ATP6V0D1, ATP6V1C1, ATP6V1G2, ATP8A1, BIN1, BRAF, BTBD8, C2CD2L, CA2, CACNB4, CALU, CAMK2A, CAMK2B, CAP2, CAPNS1, CAPZA1, CAPZA2, CAPZB, CASKIN1, CAST, CAT, CEP170, CIT, CKAP4, CLIC4, CNTNAP1, COTL1, CPLX1, CPLX2, CRMP1, CRYAB, CRYL1, CSE1L, CSNK2A1, CSNK2A2, CTNND1, DDX39B, DGKB, DLD, DLGAP1, DLST, DNAJC11, DNM1, DNM2, DNM3, DPP3, DPP6, DPYSL4, DYNC1H1, DYNLRB1, ECI1, EEA1, EEF1A1, EFHD2, EHD1, EHD3, EIF4H, ELMO1, ENOPH1, ENSA, EPB41L1, EPB41L2, EPHA4, ERC2, ESYT2, EXOC3, FARSA, FBXO2, FERMT2, FH, FKBP8, FLOT2, FMNL2, FN3KRP, G3BP2, GABARAPL2, GABRA1, GABRB3, GABRG2, GCDH, GLIPR2, GMFB, GNA13, GPHN, GPM6A, GRIA1, GRIA2, GRIA3, GRIN1, GRIPAP1, GRM3, GSN, GSPT1, GUK1, H4C1, HAGH, HNRNPA1, HNRNPK, HSDL2, HSP90AB1, HSP90B1, HSPA2, HSPE1, HYCC2, IARS1, IDH2, IMPA1, INPP5A, IQGAP1, ISCA1, KIF2A, KPNA3, LANCL2, LGI1, LLGL1, LRPPRC, LTA4H, MAP1LC3A, MAPK10, MAT2A, MDH2, MGST3, MSN, MTOR, MYO1D, NAPB, NCEH1, NDUFA2, NDUFA6, NDUFB4, NDUFS2, NF1, NME1, NRBP1, NRXN1, NRXN3, NUMBL, OCIAD1, OSBPL8, OTUB1, OXCT1, PACS1, PAFAH1B3, PALM, PCLO, PCYOX1, PDCD5, PDCD6, PDHX, PDIA6, PDK2, PEBP1, PGAM5, PGD, PGM3, PI4KA, PICK1, PKM, PLCD1, PLS3, PPP1R9B, PPP2R5E, PPP3CA, PRDX2, PRDX3, PRKCE, PSAT1, PSMB4, PSMC5, PSMD2, PSMD8, PTGES3, PTPN23, RAB11B, RAB12, RAB3A, RAB3GAP2, RAB6A, RANBP1, RAP1GDS1, RAP2A, RDX, RELCH, RHOG, RNH1, RPL24, RPL26, RPL3, RPL30, RPLP0, RPS11, RPS12, RPS25, RPS3, RPS5, RPS8, RTCB, RTN1, SCAMP3, SCAMP5, SCG2, SCN2A, SCN2B, SEC31A, SFXN1, SIRT2, SLC12A5, SLC17A7, SLC25A13, SLC25A23, SLC25A4, SLC4A4, SNAP25, SNCA, SNX4, SOD1, SORBS1, SRGAP3, SRPK2, STX4, STX7, STXBP1, SUCLA2, SUCLG1, SYN2, SYNCRIP, SYNGAP1, SYT1, SYT7, TBCD, TECR, TIMM13, TIMM9, TMED10, TMX3, TNPO2, TOMM70, TPM3, TPM4, TPRG1L, TRAP1, TSLIG3A, TSPAN7, TUBB4B, TXNDC5, UBA6, UBE2V1, UBE2V2, VAPB, VAT1, VPS35, WDR7, XPO1, YARS1
Column: mmc2.xlsx-Brain_Control_Shared-Common_Brain_CT

Genes (205): A2M, ABHD14B, ACAT1, ACO1, ACO2, ACTA2, ACTB, ACTG1, ACTN1, ACTN2, ACTN4, ACTR2, ACTR3, ADH5, AHCY, AHNAK, AKR1A1, AKR1B1, AKR1C3, AKR7A2, ALDH1A1, ALDH1L1, ALDH9A1, ALDOA, ANXA2, ANXA3, ANXA4, ANXA6, APOA1, APOD, ARF3, ARF4, ARF6, ARHGDIA, ARPC2, ASS1, ATP1A1, ATP1B1, ATP5F1A, ATP5F1B, ATP6AP2, ATP6V1A, B2M, BDH2, BLVRB, C3, C4B, CA2, CAPG, CAPZB, CCT2, CCT3, CD44, CHMP4B, CHMP5, CKB, CLTC, CLU, CMBL, CNDP2, CNP, COX7A2, CPM, CRYAB, CRYL1, CST3, CSTB, DCXR, DDAH2, DSTN, DYNC1H1, EEF2, EHD1, EHD3, EHD4, EIF4A1, EIF4A2, ENO1, EZR, FGA, FGB, FGG, GANAB, GAPDH, GATM, GDI2, GLUD1, GNA13, GNAI2, GNAS, GNB1, GNG12, GOT1, GOT2, GPD1, GPRC5B, GRHPR, GSN, GSTP1, H2BC21, H4C1, HADHA, HADHB, HLA-A, HPX, HSP90AA1, HSP90AB1, HSP90B1, HSPA1A, HSPA1B, HSPA1L, HSPA2, HSPA5, HSPA8, HSPB1, HSPD1, HSPG2, IDH1, IDH2, IST1, LAMP1, LDHA, LDHB, LGALS3, LGALS3BP, LMAN2, LTA4H, MDH1, MPST, MSN, MVP, MYH10, MYH9, NPEPPS, NUTF2, PDCD6, PDCD6IP, PDIA3, PEPD, PFKL, PFN1, PGD, PGLS, PGM1, PKM, PLS3, PNP, POTEE, PPIB, PRCP, PRDX1, PRDX5, PRDX6, PTGDS, RAB11A, RAB11B, RAB2A, RAB35, RAB7A, RALB, RDX, RNH1, RPS27A, RPS3, RRAS2, SAMM50, SCARB2, SERPINA1, SFN, SLC25A3, SLC25A4, SLC25A5, SLC25A6, SLC3A2, SORD, SYPL1, THY1, TKT, TPI1, TPP1, TSG101, TTR, TUBA1A, TUBA1B, TUBB, TUBB2A, TUBB3, TUBB4B, TUBB6, TUFM, UBA1, UBA52, UGP2, VAT1, VCP, VDAC1, VDAC2, VDAC3, VPS4A, VTA1, WDR1, YWHAG, YWHAH, YWHAQ, YWHAZ
Column: mmc2.xlsx-Urine-Brain_Shared-Common_Urine_Brain_CT

Paper: PMC12539262 (part 2 of 2)
